Paper: PMC2745341
Source: Rummagene, which extracts columns of genes from supplementary tables. Genes are given as human symbols even where the study used another organism, and not in the table's order.

Column: v1.xml-Table_1-Symbol
Genes (30): NCOA4, NT5C3A, ALAD, CPOX, TXNRD2, HMBS, ALAS2, SLC25A39, ABCB10, FAHD1, PRXL2A, UCP2, ISCA1, COX6B2, TMEM14C, UROS, HAGH, UROD, HK1, ATP5IF1, GLRX5, PPOX, ABCB6, FECH, SLC25A37, SLC22A4, ISCA2, PRDX2, IBA57, SLC25A51
